Source: Rummagene, which extracts columns of genes from supplementary tables. Genes are given as human symbols even where the study used another organism, and not in the table's order.

Genes (11): ANXA1 ANXA2 ANXA3 AVPR2 DIS3 HDAC2 HDAC3 ID1 ID2 ID3 ID4
Column: fpsyg-13-862568.nxml--Construct_Items
Caption: (VIF). The VIF value can range between 3.3 and 10 (Schlittgen et al., 2016). **Table 5**  Presents the values of VIFANX1ANX2ANX3DI1DI2DI3DIS1DIS2DIS3HD1HD2HD3

Genes (7): ANXA1 ANXA2 ANXA3 AVPR2 DIS3 HDAC2 HDAC3
Column: fpsyg-13-862568.nxml--Items
Caption: (VIF). The VIF value can range between 3.3 and 10 (Schlittgen et al., 2016). **Table 5**  Presents the values of VIFANX1ANX2ANX3DI1DI2DI3DIS1DIS2DIS3HD1HD2HD3

Paper: PMC9121128
